Paper: PMC3549455
Source: Rummagene, which extracts columns of genes from supplementary tables. Genes are given as human symbols even where the study used another organism, and not in the table's order.

Column: 1471-2164-13-604-S2.xlsx-Additional_file_1-Unnamed_18
Caption: the cDNA library constructed from brain [38], selected clones with significant similarity (E-value < **2**)  Additional file 2IDs and GC3 of 184 orthologous gene sets. IDs and GC3 of 184 orthologous gene sets  Click here for file
Genes (183): ACO2, ACSL1, ACTN1, AFTPH, AHCYL2, AKR1A1, AMPH, ANP32E, AP1M1, APC, ASB6, ATOSA, ATP2A2, ATP6V0A1, ATRX, BCAS2, BCCIP, BLTP1, BPHL, BRD7, C9orf72, CACNB4, CAMK2A, CAPRIN1, CARMIL1, CCDC126, CCDC127, CCNG1, CCNL2, CFAP36, CHL1, COMT, CSRP1, CTNNB1, CTSL, CYLD, DCLK1, DCTN2, DCTN4, DDX47, DDX5, DEGS1, DNM1, DUS2, DYNC1H1, DYRK2, EAPP, ECPAS, EEF2, EEF2K, EIF1, EIF2S3, ELMOD1, ENO1, ENPP2, EPB41L3, EPRS1, EXOC1, EXOC7, FBXW11, GAD2, GET3, GGT7, GH1, GLCE, GNAI2, GPHN, GPN1, GRIN1, GSN, HDAC3, HEPACAM, HSP90AA1, HSPA8, IFT56, IQSEC1, ISYNA1, ITPR1, KAT7, KIF13A, KIF21A, KLF6, LDHB, LRRCC1, LYPLA1, MBP, MDN1, METAP2, MFF, MKRN2, MRPL3, MYO1D, NEFM, NOMO3, NOSIP, NPEPL1, NPTN, OAZ1, OMG, P4HB, PARN, PDCD10, PEF1, PGAM1, PGK1, PHAX, PIP4K2A, PITPNB, PMS2, POLG, PPP1R7, PRMT7, PSAP, PSTPIP1, PTER, RAB5A, RAD50, RALGAPB, RANGAP1, RAP1A, RAP1GDS1, RBM12, RBM25, RBM5, RMND5B, RPL12, RPL7A, RPLP0, RUFY1, RUNDC1, SBNO1, SDHD, SEC62, SERPINB6, SF3B1, SH3PXD2A, SKIC3, SLC24A2, SLC27A1, SLC66A1, SLC6A11, SPARC, SRI, SRPK1, SS18, STAG2, STAU1, SUPT20H, SYAP1, TAOK3, TAX1BP1, TCIRG1, TF, TIA1, TKT, TMEM205, TOPORS, TPR, TPT1, TRIM37, TSG101, TUBB2A, TUBG1, TUBGCP2, TXNDC15, TXNRD3, UBB, UBE2D2, UBQLN1, UCHL1, UMPS, UNC13C, VPS13A, VPS26C, WAC, WDR43, XPO1, YIPF1, YWHAZ, ZEB2, ZFR, ZNF326, ZNF423

Column: 1471-2164-13-604-S6.xlsx-6-14-Unnamed_1
Caption: groups: the 10,053 genes on chicken macrochromosomes (namely, chromosomes 1–8, Z and W) and **6**  Additional file 6Table S1. Functional categories over-represented in either gene group, chicken macrochromosomal genes or microchromosomal genes. Table S2. Chicken macrochromosomal and microchromosomal genes assoted into GO:0051234 and their chromosome locations and GC-contents. Table S3. Chicken macrochromosomal and microchromosomal genes assoted into GO:0006810 and their chromosome locations and GC-contents. Table S4. Chicken macrochromosomal and microchromosomal genes assoted into GO:0005215 and their chromosome locations and GC-contents. Table S5. Chicken macrochromosomal and microchromosomal genes assoted into GO:0003774 and their chromosome locations and GC-contents. Table S6. Chicken macrochromosomal and microchromosomal genes assoted into GO:0004871 and their chromosome locations and GC-contents. Table S7. Chicken macrochromosomal and microchromosomal genes assorted into GO:0015075 and their chromosome locations and GC-contents. Table S8. Chicken macrochromosomal and microchromosomal genes assorted into GO:0042611 and their chromosome locations and GC-contents. Table S9. Chicken macrochromosomal and microchromosomal genes assorted into GO:0044427 and their chromosome locations and GC-contents. Table S10. Chicken macrochromosomal and microchromosomal genes assorted into GO:0044430 and their chromosome locations and GC-contents. Table S11. Chicken macrochromosomal and microchromosomal genes assorted into GO:0000785 and their chromosome locations and GC-contents. Table S12. Chicken macrochromosomal and microchromosomal genes assorted into GO:0000786 and their chromosome locations and GC-contents. Table S13. Chicken macrochromosomal and microchromosomal genes assorted into IPR003461 and their chromosome locations and GC-contents. Table S14. Chicken macrochromosomal and microchromosomal genes assorted into IPR003597 and their chromosome locations and GC-contents. Table S15. Chicken macrochromosomal and microchromosomal genes assorted into IPR007110 and their chromosome locations and GC-contents. Table S16. The number of genes and mean of GC-content of macro- and microchromosomal genes assorted into each over-represented functional category. The detailed tables for statistically over-represented categories of Gene Ontology or InterPro between the chicken macrochromosomal and microchromosomal genes  Click here for file
Genes (7): ALCAM, CADM2, CD274, ICOSLG, IGSF5, OBSCN, TAPBPL

Column: 1471-2164-13-604-S6.xlsx-6-15-Unnamed_1
Genes (94): ADGRF5, ALCAM, AMIGO2, BOC, CADM2, CD101, CD200R1, CD226, CD274, CD4, CD8A, CXADR, DSCAM, EMB, FGFR2, FSTL5, GPA33, HEPACAM2, HHLA2, ICOSLG, IGFBP7, IGSF11, IGSF3, IGSF5, IL18RAP, IL1R1, IL1R2, IL1RAPL1, IL1RAPL2, IL33R, ILDR1, KALRN, KAZALD1, LAG3, LINGO2, LRFN2, LRFN5, LRIG3, LRIT1, LRIT2, LRIT3, LRRC4C, LRRN3, MALT1, MDGA1, MDGA2, MERTK, MFAP3L, MPZL1, MUSK, MXRA5, MYBPC1, MYBPC3, MYLK, MYOM1, MYOM2, MYPN, NCAM2, NECTIN3, NEXN, NRCAM, OBSCN, OBSL1, PALLD, PAPLN, PDCD1LG2, PDGFRL, PTGFRN, PTK7, PTPRD, PTPRK, PTPRM, ROBO2, ROR1, SEMA3A, SEMA3C, SEMA4D, SIGIRR, SIGLEC15, TAPBPL, TEK, TIE1, TRIO, TYRO3, UNC5B, UNC5C, VCAM1, VCAN, VSIG1, VSIG4, VSIR, VSTM2A, VSTM4, VTCN1

Column: 1471-2164-13-604-S6.xlsx-6-15-Unnamed_6
Genes (79): ACAN, ADAMTSL3, ALPK3, BCAN, BSG, BTN1A1, CADM1, CD276, CDON, CHL1, CILP, CLMP, CNTN2, CNTN3, CNTN6, CRTAM, DSCAML1, ESAM, FAM187A, FGFR1, FSTL4, HAPLN3, HEPACAM, IGDCC3, IGDCC4, IGFN1, IGSF10, IGSF21, IGSF6, IGSF9B, IL1RAP, IL21R, JAM3, KIRREL1, KIRREL3, LINGO3, LRIG1, LRIG2, LRRN2, MCAM, MFAP3, MMP23B, MPZL2, MPZL3, MYOM3, MYOT, NCAM1, NECTIN1, NEO1, NFASC, NPTN, NRG2, NTM, NTRK1, OPCML, PDCD1, PIGR, PTPRT, PTPRU, PXDNL, ROBO3, ROBO4, SCN3B, SCN4B, SDK1, SDK2, SEMA3G, SIRPA, SLAMF8, TIMD4, TMIGD1, UNC5A, UNC5D, VPREB3, VSIG10, VSTM2B, VSTM2L, WFIKKN1, WFIKKN2

Column: 1471-2164-13-604.pdf-2-TRIM37
Genes (31): AFTPH, AP1M1, BCCIP, CACNB4, CFAP36, DEGS1, DYNC1H1, EEF2, EPRS1, FBXW11, GPHN, GPN1, HSP90AA1, ISYNA1, MFF, OAZ1, PDCD10, PGAM1, RBM25, SEC62, SF3B1, SH3PXD2A, SLC66A1, TCIRG1, TF, TSG101, TUBGCP2, UMPS, WDR43, XPO1, ZEB2

Column: 1471-2164-13-604.pdf-2-Unnamed_1
Genes (35): ACO2, AHCYL2, APC, C9orf72, CTSL, DCTN2, DCTN4, DDX47, DDX5, ECPAS, EXOC7, GET3, IFT56, IQSEC1, ITPR1, KIF21A, LDHB, METAP2, MKRN2, PHAX, RAD50, RANGAP1, RBM5, RMND5B, SKIC3, SLC24A2, SLC27A1, SPARC, SUPT20H, TMEM205, TXNRD3, UBQLN1, UCHL1, VPS13A, ZFR

Column: 1471-2164-13-604.pdf-2-Unnamed_3
Genes (24): ACSL1, BCAS2, BLTP1, CACNB4, CARMIL1, DYRK2, ENPP2, EPB41L3, EXOC1, HDAC3, LRRCC1, LYPLA1, MBP, NPEPL1, RALGAPB, RAP1A, RAP1GDS1, RBM12, SERPINB6, SRPK1, SS18, STAU1, TPR, YWHAZ

Column: 1471-2164-13-604.pdf-2-Unnamed_5
Genes (31): ASB6, ATOSA, ATRX, BRD7, COMT, CYLD, DUS2, EEF2K, GLCE, GSN, MRPL3, MYO1D, NPTN, PARN, PEF1, PGK1, PITPNB, POLG, PSTPIP1, PTER, RPL12, RPLP0, SBNO1, SDHD, STAG2, TAOK3, TAX1BP1, TIA1, UNC13C, WAC, ZNF423
